Gene lists read by software from the paper's tables and supplementary files (Rummagene). Names were converted to human gene symbols, whatever the organism studied; row order is not kept.

Genes (5): SNCA PRNP MAPT HTT SOD1
Column: 41586_2020_2267_MOESM2_ESM.xls-table_s1-gene
Caption: protein-coding exon with domains removed by post-translational modification in grey (c), showing previously reported variants4**1**  This supplementary table contains details of curated variants in neurodegenerative disease genes

Paper: PMC7272226
